Source: Rummagene, which extracts columns of genes from supplementary tables. Genes are given as human symbols even where the study used another organism, and not in the table's order.

Genes (133): PLAGL1, CBX1, PHACTR1, ZZEF1, RIOX2, FAM13A, JAZF1, LMNB2, LEPR, EIF2S2, SNX13, HNF1B, MYC, C2CD4A, TLE4, CDC123, GLIS3, PLEKHA1, SSR1, MAP3K1, CEL, PROX1, GRB14, RAI1, MOB2, HMGA2, TMEM154, POU6F2, GATA6, LPP, CISD2, ADCY5, CDKN2B, GCKR, TANC1, AGPAT2, ZBED3, WFS1, BSCL2, IGF2BP2, SLC38A4, VPS33B, ANK1, CENPW, SLC30A8, EPHA4, CPNE8, JADE2, TSPAN8, HNF4A, FAF1, METTL22, TP53INP1, URB1, RPL13, SPRY2, ZMIZ1, UBE2E2, NOTCH2, APIP, BCL2L11, ARAP1, ACSL1, PDE4D, CCND2, KLHL21, HMG20A, RNF6, BRAF, NEUROD1, SLC9B2, INSR, PARD3B, TLE1, CDKAL1, CTRB1, UNC5C, DGKB, PROCR, MECOM, DNLZ, ABCC8, ERBB4, L3MBTL3, OLFM4, DLL4, GRIN2A, SLC38A11, TCF7L2, MYLIP, ZNF664, SUGP1, PDX1, IL7, ASCC2, PTPDC1, KCNJ11, BCL11A, THADA, POU5F1, DTWD2, ARL15, MAP3K11, KLF11, ETS1, INS, PINX1, GCK, FTO, CACNA1C, ABCB10, ADAMTS9, LYPLAL1, KLHL42, RPS24, MACF1, MCC, GIPR, PDGFC, IRS1, SBNO1, ZNF34, ZFAND6, EIF2AK3, LMNA, FAM185A, HHEX, RBMS1, AKT2, OGDH, ZHX3, HNF1A, CEP85L
Column: NIHMS1521864-supplement-3.xlsx-TableS2A-Significant_Enriched-Unnamed_12
Caption: and categorization of differentially expressed genes between cell types (Figures 2A–2C; Tables S1 and **S2**)

Genes (2083): CAPG, CASR, B3GNT2, KCNK5, CTSC, GRIK2, NECAP2, GSDMD, EFEMP1, LYPD1, ITGB1, RGS6, GJA4, ANGPTL2, PTN, NTNG2, BTN3A2, BAG6, TMPRSS2, SNAP23, SYNJ2, RAF1, FNDC3A, GHR, USH1C, ATP2B4, ENPP1, CNIH2, TNFRSF10D, MBOAT2, IRS1, LIFR, KCNK15, SDCBP, EMB, EDN1, TSPAN2, FMOD, RTN4, YIPF5, GPNMB, MMP14, PCOLCE, CD276, PSMB7, TAPBPL, TRPV6, LRRC8A, SRC, RHOV, CACNA1D, PON2, IL10RB, PDE4D, MACF1, S100A10, KCNB2, SSH1, PSMC2, EGFL7, ARHGEF7, FMNL3, INSIG2, GUCY1B1, CXADR, PRKCE, NUMB, ITGA6, RALB, LIPG, DCHS1, SLC15A2, ERAP1, CXCL6, SEMA4C, SUCLG1, BASP1, TSG101, APLP1, FGFR2, PTCH1, EEF1A1, RGMA, VAMP5, DDOST, ADAMTS4, HYCC1, FZD7, DLK1, MPDZ, TIMP1, PLAC8, PDXK, GRIN3A, HM13, CCL28, SH3GL2, PANX1, ARL4D, PTEN, FCGRT, MORF4L2, HLA-DPB1, CDC42EP1, KCNAB2, VDAC1, SLC8A1, ARID2, ITGA2, DAPK1, NCSTN, CNTN4, MYO1C, PLAU, AJUBA, PSMD12, CASK, SEMA4A, GCG, FLT3, GPC4, BAMBI, SRA1, CLPS, EZR, CDS1, PA2G4, ARHGAP5, IRS2, CGN, STXBP5L, TYRO3, EDN2, IGFBP3, GRB10, RAB15, CTNNA2, CRK, BAK1, VTN, FLNC, MYH9, SNN, FREM2, COL6A1, CDC42, KCNC1, TINAGL1, NSG1, IFNGR2, ATP8B1, TSC1, VKORC1, CHRM3, SRGN, SLC19A2, METAP2, TRPV4, PAK3, PDGFRB, PYCARD, ULBP1, PTPRN, EFNB3, AFM, CCL26, STAT2, ADRM1, SLC39A1, CRHR2, ARL6IP5, ADAM12, SLC38A1, NRCAM, LAMC2, KRT19, MGAT4B, APCS, PSMB1, BCL2, HSPA8, TCIM, CLCN2, MAOB, STRN3, BNIP3L, C1S, MIEN1, SYT7, RIPK3, CLCN3, COL9A2, SLC19A3, MME, FLRT3, STEAP3, PMEL, ADAM17, PMEPA1, TAX1BP3, LRP1, LEPROT, COL15A1, CD2AP, PKP4, GLRA3, PSMD7, TPT1, SPTSSA, DUOX1, B4GALT1, ITGA10, ITPR1, SEMA3F, NTNG1, CSDE1, THBS2, COL5A1, CLTRN, DBN1, ABCC9, PAK2, PSMD11, PTGER2, EGF, KCNG1, UCN2, BCAP31, HSD17B2, CACNG2, CAV1, MAN1A1, TIAM1, COL7A1, NETO2, DNM1, F10, ARF4, CFI, SDF2, LTBP4, MST1R, GRIA4, SH3D19, RAB29, THBS1, SEC11A, IAPP, BOK, BAG3, ITIH4, EPB41L4B, PDLIM5, TMSB4X, A2M, TSPAN8, ADD3, SYT8, ST6GAL1, TRAF4, RARG, TOMM22, RAB20, HSPB6, FILIP1, ENO2, TMTC1, MADD, BMPR1B, KITLG, NTRK2, FZD3, PIK3C2G, EFNB2, NPY, CNTN3, OCLN, DLL4, CLCF1, ATP6V1H, CSTA, IL1RAP, HLA-B, LGALS1, YBX1, RASAL1, SSR3, PSMA5, NPY1R, MPC2, LIF, LPAR6, SYT5, VEPH1, ICAM1, ARRB1, ST6GAL2, ERP44, CNIH1, CYBA, JPH3, NRG4, ARHGAP21, ARHGEF2, IL1B, ATL1, XYLT2, DOCK4, FGFRL1, ATP6V1A, EHD2, AKAP1, MAP2K1, SLC25A11, MANF, ANTXR2, PCDH10, POPDC1, RAP2A, GSTP1, CD58, PVR, HSPA5, PTAFR, EPHA8, SERPINB2, CAP1, NALCN, MLEC, NFE2L1, SEC11C, KCNJ2, HRH1, YIF1A, IGFBP5, RBMX, CACNB3, BIK, MSN, RARRES2, CHP1, TOR1AIP2, SLC7A11, RGS9, WDR1, VEGFB, PMP22, SDHC, CPNE2, GBA2, CALM1, SSTR5, SPATA13, DOCK5, GSN, HLA-E, STOM, GP2, STRA6, CX3CL1, RPL39, CDH3, ERBB3, SPCS2, ORAI2, BST2, ANGPT2, LEFTY1, RNF103, ALOX5, PCDH7, TGFB1, LIN7B, DIRAS3, CMTM3, ARL6, TNFAIP2, S1PR3, FCHO2, PPP1CB, ITGA3, SUN2, SLC5A1, CRELD2, PARD6B, VLDLR, AEBP1, CDC37L1, OGT, ATP1A1, CISD2, VWA1, GPC3, APC, RAPGEF2, CLDN3, EDN3, ATP4A, PLIN2, MLKL, CXCL8, ANXA2, CXCL12, TM9SF3, LAMTOR1, FTL, TTR, SERPINB8, KCNA5, HLA-DQB1, RHOQ, ROR2, BLNK, CALCRL, LRRK2, ETV5, MYZAP, UNC5D, RAPGEF4, SERPINA4, AP2S1, EMILIN2, SYNE4, UNC13B, LGI3, CLTB, CLDN11, ITGB6, CFH, EPHA5, IL17RD, CANT1, TNFSF15, ATP1B2, PRDX4, SEL1L, CA2, MPC1, ANO6, PNLIPRP1, RAMP2, TRIP6, SDC2, PKHD1, PPFIA2, LRRC8E, TTC7A, VIPR1, EPHX1, RUNDC3A, ASAP2, ADCY4, SEC62, TULP3, FYN, GCNT2, TXNDC11, ATP6V0E2, TSPAN6, ICAM2, ACE2, PDCD10, PDCD6IP, GPR39, ATP6V0A1, ITM2B, KCNE3, TIMP2, AR, NOSTRIN, HLA-DRB1, PCSK2, BET1, CDH13, ATP5MC1, HMCN1, RAB27B, ALB, LYZ, SMAD3, DCC, RLN2, CPT1C, CBL, KIAA0319L, ATP5MC3, GC, CCL20, NTN4, SRPX2, AGTR1, DERL2, B4GALNT1, GRIP1, FSTL3, SLC12A7, KCNIP1, GRM1, CIB1, ANXA4, MMP11, SNAP25, AOC3, NBEA, FGFR1, PROS1, EPB41L1, RAB27A, ACHE, GPR132, PRG4, SRI, ATP5MC2, CD5, PREX2, MAPT, SPTBN2, PDIA6, COX7C, COL5A3, TOMM40, PLCG1, EBP, WWC1, RSPO3, ITPRID2, IL24, FLNA, HOMER3, LPAR2, HLA-F, NOTCH1, LGR4, TGFBR1, VAV2, MTDH, CD14, CTSK, RAB7A, REG3A, SMO, RAB5C, GFRA1, RHOB, P2RY6, CXCL3, STING1, BMP1, RNF128, PSMD1, SPTSSB, UQCR11, NAPA, MVB12B, COCH, TNFRSF10B, RNF130, KCNH2, ADAMTS17, GDE1, SLC22A5, ANGPTL4, VAMP8, CEACAM6, GNA13, FBLN1, NDUFB8, FEZ1, ADCY1, BMPER, VAMP3, LRRTM3, SUSD2, KLB, COL4A2, OSBPL8, BSCL2, KCNQ2, TMED3, RAB13, KCNH6, GRID1, CNIH3, HEG1, ERBB2, HSPB1, ARHGEF18, EPHA3, SDC3, MBOAT1, NRXN2, PRSS1, HSD17B7, BAX, ROBO4, DDX3X, GOLGB1, DYNC2H1, P2RY1, TIMM21, TTYH2, SRD5A3, GPR37, NT5E, RAB9A, VAV3, AGT, CPA2, SFTPA1, EI24, F2R, CHL1, SHC3, HNRNPF, CEACAM1, EXT1, CAP2, ASPH, ITGB8, SOAT1, RPS3, CDIPT, PJA2, ITPRIP, NDUFB1, FGF2, NTN1, ARPC2, SCNN1G, PIK3C2A, MAVS, MPHOSPH8, TES, IL10RA, GRB2, S1PR1, RIC3, NRP2, OAS3, NID1, LIMS2, ABCB6, PPP4C, ANK2, MARK3, CDH6, TRIP10, TXLNA, PLCD1, PSMD3, RASGRP3, RHOU, GAS6, CDC42EP3, DSCAM, LAMA1, PLEC, CLDN23, RGS4, ERLIN2, IL32, DGKI, CLIC4, PAFAH1B2, COX7A1, CTNND1, CAPNS1, NFASC, TSHR, COMP, SLC4A8, H3-3A, SLITRK1, LDLRAP1, GOT2, ATP11C, KCNK3, PIK3IP1, AZGP1, BEST3, TJP2, SOS1, TSPO, KSR2, TCTN2, KCNJ3, CLMP, LIMA1, ATP5F1A, APBB1, FFAR3, GGT5, CALM3, PCDH17, ECM1, SLC4A2, COX10, POSTN, ADRA2C, CRP, PTPRG, CAVIN2, CFL2, ERGIC1, COX7A2L, IFNAR2, CREB3L4, RAP1B, RNF144B, PLIN4, FLCN, STARD3NL, DDN, PLEK2, YES1, DLG3, PTK7, VASN, ACVR1, UQCRFS1, DAB2, NRXN1, HTR2B, PPIP5K1, H3-3B, PPP2R1A, COXFA4, HLA-A, VASP, NFE2L2, SPART, XYLT1, PTHLH, SMAD7, RHOG, KARS1, NCAM1, KCNH7, COL12A1, OAS1, HSP90AA1, KIDINS220, SLC44A2, KIF21A, LAMC1, ATF4, ENTPD1, TNFRSF11B, CCT8, PAG1, ANG, MAP3K5, ADAM9, GALNT2, PRELP, PPP2CA, RASD1, SPHK1, CD34, CD9, NMB, HTRA2, GLG1, RAB8A, BCAR1, KCNJ16, SLC27A1, FUT1, IPCEF1, CXCL1, SLC16A3, SLC25A34, LAPTM4B, BBS2, NLRX1, SHISA6, PODXL, GNG5, GMFG, FST, IL15, CYTH1, SCARB2, CALD1, WFDC2, GNPTAB, VMP1, H2BC21, SCPEP1, EGFR, TNFRSF21, KDELR3, FUT2, FREM1, ABCG2, CNTN1, HLA-DMB, PTPRU, CD36, ATP1B3, FGF9, SLC16A7, PDIA3, IGFBP2, PTPRZ1, ZDHHC9, FGFR3, NF2, NRP1, SAMHD1, KREMEN1, SPP1, SLCO1A2, COL14A1, CDH10, RND1, EIF2A, GRB14, ANXA7, LGALS8, SCIN, CLIC1, SFRP2, SLC1A2, LMAN2, FZD1, HEXB, SMURF2, HLA-DPA1, SERPINH1, TLR3, PGM2, NPDC1, ENAH, NME2, LPL, AQP1, ILK, ANGPTL1, GPR161, SV2B, AGR2, SNX9, SLC12A2, VCAM1, HINT1, MFAP2, SLC9A1, RAMP1, KCNE4, SVIP, CCN2, CANX, TMEM17, TGFB2, ITGAM, CALR, COX8A, PIGP, PLXNA1, SLC7A1, EXOC6, RAB3B, FZD10, TUBA4A, CD8A, RET, TXN, LTBP2, MMP15, NBEAL2, RALA, PIGS, DST, NOTCH2, PTPRF, PDE3B, RAB5B, DPP4, AMY2B, DPM3, LRP4, APAF1, RAMP3, GOPC, ACVR1B, PHB1, PDE3A, S100B, C5, APRT, KCNJ8, AGTRAP, KCND2, ANO1, SLC4A7, FUT3, DMD, PRKG1, UNC80, NKD1, WNT7A, GNAI1, SPRED1, CSF1, LRRFIP1, SV2A, CLDN2, COL27A1, OSBPL5, FZD5, IMMT, AFAP1L2, FLNB, IL18R1, SCG2, CD63, YWHAZ, INHBA, SORL1, CLIC2, CAPZA2, PTPRB, COLEC11, SLC25A5, LGALS3, NFKBIA, HVCN1, FXYD3, FZD6, CD99L2, SIPA1L1, GNG4, TOMM7, LCLAT1, CPD, HLA-C, SSR2, SORT1, STX2, C3, COL1A2, FZD4, COL8A1, IL15RA, SORBS1, MIA2, IGFBP6, CACNA1C, SMURF1, SLC7A6, FGF12, INPP5K, TBC1D24, DEGS2, LAYN, TNFAIP6, HMGB1, SNCA, SOD3, EMC4, AMY2A, SMPD3, SYK, CADM2, GCGR, EDNRB, CACNA2D3, LPCAT2, CLDN16, TMED10, TTN, RPL36AL, SHC1, TMED9, IL6, BICD2, LBR, CD81, WWP1, UNC13D, CDCP1, MGAT5B, SAMM50, LAMB3, TFPI, ATP6V1D, SCN3B, ABCG1, CLDN7, ENTPD2, S100A11, HLA-DMA, SDC1, ILF2, TIE1, ANK1, SNTB1, DAG1, SYP, MMP9, LUM, NCK1, FGFR4, GNAI3, SCN8A, CCRL2, IFITM1, KL, VCAN, CALCR, MMP3, TMED2, CHMP4A, SLC2A1, GHRL, SH3KBP1, ITGB5, MFNG, B3GNT3, PLXDC2, RNF43, SPRY1, FBLN5, SSPN, PYGB, PTGFR, STX18, CKAP4, ACVRL1, AXIN1, KCNC4, PLAUR, AMFR, ZDHHC3, MCAM, AKAP11, PNP, KANK1, ATP6V1B2, ARL6IP1, FADD, ATP6V1G1, ABCA2, S1PR2, KCNMA1, TOLLIP, RAB6A, GJA3, LAMP2, VANGL2, TM4SF5, ZDHHC7, CXCL11, SLC15A4, STOML2, CDK14, PON1, APOH, DBNL, LINGO1, PSEN1, FUT6, MGAT5, GJB2, HSD17B12, AGPAT4, ESYT2, ROBO1, MAGI1, SLC25A3, KCNMB2, HAX1, SNAP91, EXT2, TPI1, LAT2, SFRP1, NPW, XRCC5, NPTN, TSPAN3, RAC1, MICU1, CCKBR, PTGER3, S100A4, MR1, KIAA0319, COL13A1, PDGFD, LYN, SHB, PIGR, ANTXR1, RIPK1, BMP2, OSMR, GABRE, COL10A1, RAPH1, ERGIC3, PTP4A3, ITGB4, ESR1, EVC, PARD3, ACVR1C, SFTPA2, HTRA1, JPH1, CCT2, OCRL, PAK1, NID2, GCNT1, ENPEP, MMP16, CXCL2, SDC4, SPTLC2, GAD1, ARHGAP32, ERBB4, TEK, CLCC1, PPY, HSPG2, EPHA2, ARF6, PLTP, FGF7, VNN1, TNFRSF11A, RPSA, PALS1, CDH11, CDON, SVIL, SCD, PLA2G1B, ANXA1, CAPN2, SCN1B, RAB8B, FHL1, SLC27A6, FSTL1, ADAMTS1, SREBF1, IL11, PON3, INA, CLDN10, KDELR2, LCN2, ZDHHC2, CDK5R1, TLR2, CD72, KCNH1, RHOC, HYAL2, DNER, ABI1, ACTB, UNC5B, FZD2, PLA2G10, RAP1GAP2, CAT, SLC43A1, CRH, DPYSL2, ANGPTL3, CD82, MMP2, HAS2, CDH17, SYPL1, NOS3, CNTNAP2, NRG3, ATP6V0E1, RASA3, SERPINF2, DLG2, DYNLL1, RASGRF1, MAN2A1, UGT2B7, SCNN1A, NHERF1, TNK2, PKM, CLTA, OXGR1, CD151, HMOX2, MAP1B, GRP, RAB3D, FGF10, AJAP1, DSP, EPB41L2, ACTL6A, SLCO3A1, APLP2, WNT5A, ADAM15, ENO1, INSIG1, XBP1, PYGL, RAB18, GRIN2A, PIM1, MAGI2, VWF, SPTBN4, ACTG1, CMTM7, DYSF, CD109, EDIL3, FGG, AMHR2, CACNB2, CDS2, CFHR3, SHANK2, TMEM204, ARPC5, PDZK1, CRB3, TRAF6, VANGL1, PTGIR, TCTN3, ACSL4, RHOJ, PRKCA, ABCB4, LTBP1, ASPN, ADORA2A, LDLR, PRKCH, GDPD5, SCFD1, SSR4, NMT1, RTN3, G6PC1, KDR, TESC, EFNA1, STXBP1, HEPH, NPNT, SEC63, NFKB1, PALLD, SDCBP2, FOLR1, PDGFRA, IL6R, ASIC1, ACTA2, PLGRKT, ADCYAP1, EFEMP2, CD47, DSG2, INHBE, DKK3, FXYD6, STX6, RAC2, APBB1IP, LOXL2, COL16A1, ACP2, SPON2, NEO1, CEACAM5, EIF2AK3, GOLGA7, KCNC2, SUCLG2, ENG, CFC1, DTNA, HBEGF, ERRFI1, SLC2A2, CTSB, ATP5PO, MYLIP, GPRC5B, HPN, PTDSS1, CFTR, DEGS1, IL20RA, ACKR3, NDRG1, GRB7, MASP1, COX11, CAPN1, ESYT3, TJP1, MAPK8IP1, RHOBTB1, IER3, BBS7, CATSPERB, SLPI, FLT1, SGPL1, SYT11, STX3, GPR4, GALNT1, CARD11, IL22RA1, TF, RPN2, ADAMTSL2, ALCAM, ANK3, GDI2, RPN1, SLC45A3, BCHE, ACTR1B, CLDN5, BNIP3, TMEM126B, SLC1A3, MVP, COL4A1, COL1A1, IRAK2, YWHAH, GCA, RBP4, CDH5, EXOC2, TNFRSF10A, RASGRF2, GNAS, TM9SF2, SGCD, FMO4, GAL, NDUFB3, STXBP3, MAGED1, CACNA2D1, MECP2, HOMER2, PRKCD, DMBT1, ABCC8, AKR1B10, SPIRE2, HNRNPA2B1, KLHL41, LAMC3, LRP10, SPCS3, CXCR4, STX7, SPINT2, IQGAP1, ENTPD6, ITGAV, CELA3A, COXFA4L2, PDGFC, ADAM28, ATP6AP1, ACTR10, C7, FXYD2, PHKA1, SERBP1, SEMA6D, GNS, SNX4, MICAL3, MESD, FES, SKAP2, TFF1, P4HB, TLN1, MMP10, RNASE1, CLDN1, STX16, VNN2, CYTH3, CLIC5, PLXNC1, FAS, CLDN14, MGAT4A, SUN1, RPL36A, TOMM20, SLC4A4, OLFM4, GHSR, SYTL4, CTSD, ATP6V1C1, ITGA1, PPL, GNG12, PLAT, MTCH2, RAP2B, TM4SF4, SCN2A, ADORA1, TGFB3, GAD2, SIGMAR1, NEDD4L, VAMP2, TNS1, LIMD1, LAMA5, C5AR1, SLIT2, SERPINA5, S100A9, SCN9A, SLC7A5, COL3A1, IGF2R, LEPR, IL27RA, FTH1, CACNG4, INPP5B, ULBP2, RTN4R, EPB41L3, AKR1A1, DNAJC13, ANXA3, GLP1R, TLR1, RGS22, IFI6, PI3, SLC15A3, EVC2, CDK16, MYOF, GABARAP, SEMA7A, PTPRN2, DCN, ESYT1, RNF167, GAS1, ADRB1, RARA, SCARF1, PLD3, UNC5CL, CHPT1, TIMM17A, PROM1, VIPR2, TGFBI, JAM3, ANXA5, ARHGAP17, GLIPR2, SLC67A1, HSP90B1, WNT4, CD22, TAP1, JUP, PRSS3, SLC16A4, LAMB2, SUCNR1, CTNNB1, MCL1, SEMA3C, MFAP4, NGF, JAM2, SPRED2, GNG7, RAB9B, CDK5R2, YWHAE, VAPA, GABRA1, TRAPPC1, CCN4, TAPBP, ADI1, LGALS3BP, COTL1, SYNE2, SORBS2, CLNS1A, BRS3, TGFA, ITGA11, ZP1, IL6ST, REG1A, SERPINE1, PRDX1, ATP5MK, FBN1, ITPR3, STC1, SCG3, NRAS, SRD5A1, LAMTOR2, TGOLN2, JAG1, CHGA, ABCA1, AGPAT5, COL6A3, CTHRC1, C4A, SLC38A2, NCS1, ERGIC2, KCNG3, SPRY2, TNFRSF1A, FGF19, CACNA2D2, CHRD, CSPG4, CTNNA1, P2RX1, MYO18A, IFNGR1, CNEP1R1, PSMA2, F2RL1, GCNT3, AHCYL1, MYD88, NHERF2, EFNA4, SEMA4B, MPP1, NEDD9, HTR3A, CLTC, UNC93B1, GPR176, TOMM34, EFNA5, PDIA4, CAV2, CELA2A, SPTAN1, PDGFA, GPC1, PRKG2, GPAA1, MET, USP4, APH1A, RGS10, LAMP1, SGCB, MAN2A2, SCG5, EFNB1, BMPR2, OLFM2, APEH, HAMP, CXCL16, CBLB, DDR1, PIK3CG, CAVIN1, SLIT1, CAMK2D, EPCAM, PGF, FZD8, SURF4, KCNH8, ACTN4, UCHL1, PTPN13, CD74, FCER1G, DNAJC19, SERPINA1, LPAR1, LAMA3, ARHGEF28, SCD5, KCNJ11, FERMT1, TFPI2, FN1, GNPTG, DAD1, SUMO1, VIM, CLDN4, GJC1, EMCN, PDXP, LOX, EPRS1, APOL1, GRN, MAGI3, CHRNB2, F2RL2, FBLN2, ROBO2, WFS1, RPS27A, CPT1A, LPGAT1, STX1A, ITGA4, CHST4, COX6A1, IL1A, SDHD, GPR158, HSPD1, SLC25A4, GABRB3, PNLIP, SEC61B, INS, MFN2, F2RL3, AKAP12, PIGA, NDUFA13, CPAP, ING2, TM4SF1, HLA-DRA, CD4, THSD1, PLEKHO1, CEPT1, PACSIN2, SEMA3E, TCIRG1, HSPH1, BMF, APOL2, GNG2, LRPAP1, PDPN, MFGE8, GLRA1, PARVB, HSP90AB1, GPR68, TIMM50, GNG11, GNAO1, WLS, CACNA1A, F3, TNFSF10, AXL, ATP1B1, ESAM, GUCY1A2, GABRG2, TUBB4B, UTRN, DUOX2, STXBP6, TAMALIN, SPTLC3, PRKACB, CAPN5, RRAS2, UBE2B, BAIAP2, ITGA5, EMC10, RGS7, IL18, CCDC80, NRXN3, UNC13A, PLXND1, ADSS2, CREB3L2, TRHDE, PLXNB1, CCL2, CD40, CSTB, ETS2, RGS11, STAU1, CTTN, CEP170, IGF2, FFAR1, KCNA6, LAMTOR3, HTR1F, COL6A2, MYO1B, PIK3AP1, KRAS, NDUFB4, TFF3, CD164, PICALM, NOTCH3, BAIAP2L1, RGS3, ENDOD1, CNGA3, CPEB4, RAB14, PTGFRN, FLOT2, LRG1, TTYH3, GJB3, TIMM17B, ARHGAP10, IL16, RHOD, KCNJ15, FURIN, TRAK2, FMN2, VCL, FRMD6, ACSL3, LGALS9, AGPAT3, CD44, MYLK, KCNQ1, GJB1, COL5A2, C6, PCDH8, SYT1, B2M, MYO6, TRIM16, PLSCR1, FNBP1L, EGFLAM, AMBP, ADAMTS6, MAOA, BSG, VCP, FLRT2, INPP5A, SLC40A1, H2BC12, UNC79, TTC8, CCN1, LRRC8C, FLRT1, CAPZA1, PSMC3, THBD, S1PR5, RPH3A, SRPK1, CCDC88A, IQGAP2, CSF2RB, ADAM10, CAMK2B, AFG3L2, MMP7, DPP10, ANXA9, C4BPB, DSC2, BDKRB1, PPP1CA, FGA, TGFBR2, SCTR, TMBIM6, UBA52, SST, NEDD4, TGM2, LY96, SGIP1, PIP5K1C, KIRREL1, ADRA2A, ATP6AP2, AGRN, ECE1, OSTC, ADCY3, ORAI3, TST, RNF122, CISH, LRRC4C, PTPN3, ANKRD13A, PRCP, PPIA, SPTBN1, PDZK1IP1, TGFBR3, GUSB, GRM4, ANPEP, RGS16, CXCL5, GAP43, RYR2, REPS1, SERPING1, HERPUD1, CLIC6, MMP19, APH1B, FAP, PRKAR2B, RIF1, RAB10, ST14, TMCO1, BCL3, LRRC32, HCLS1, PLEKHB1, GLB1, CDC42SE2, FERMT2, STXBP5, ADGRL2, CORO7, LGALS4, CD59, ERAP2, CTSS, CACNA1H, TRAM1, SERPINA3, SEC61A1, DAB2IP, SLC38A6, NUCB2, CNGA1, ADCY5, LRFN2, MYO10, LAMA2, PAQR5, DYNLT1, DCBLD2, CD99, RASA4, DNAL4, TNC, SPINT1, DRD2, LAMB1, APOD, PPP3CA, H4C3, NPC1L1, ICAM3, GUCY1A1, ADCY7, CDH18, EPHB2, SEC22A, MMP1, PCSK9, DEFB1, ACTR2, CHST2, PKP2, TSPAN1, F5, CAMLG, CYLD, ADCY2, BGN, SGCE, PLXNB2, CHI3L1, ENTPD3, INHA, SLC7A8, GLRB, RDX, CPA1, AMOT, GRK5, ATP5F1B, LFNG, NISCH, IDE, CFB, SRP14, NSF, GOLPH3, SYNE1, SLC1A1, EDEM1, AUP1, SYT12, TACSTD2, G6PC3, IGF1R, EDNRA, PIGT, PRSS8, STX19, IFNAR1, UBC, PNPLA2, CRLF1, CYTH2, BMP4, FAM174B, SRPRB, SGK1, RAB5A, THY1, IGFBP4, CDC42EP4, LIN7C, CST3, BMP7, PLD1, IGSF8, APP, EHD3, RNF114, ACTN1, VPS37B, FGF1, FGB, EPS8, SEC61G, INSR, ITPR2, SLC6A4, ABCB1, PROCR, TRPM4, EPHB4, SDHB, TNR, VDAC2, SEMA3A, DPYSL3, ELMO1, JPH4, SERPINE2, SNF8, S100A6, CTF1, MERTK, PRDX6, MARCKSL1, PHB2, RAB3GAP2, CADM1, SIRPA, TFRC, PSAP, GRIA2, IL4R, CERK, LGMN, PTGDR2, TIMMDC1, NOX4, COX7B, MAGT1, TOM1, C4B, SPINK1, RRAS, TEC, CFL1, C4BPA, MFAP3, ITGB1BP1, BOC, STT3B, UGCG, UGT2B15, IGFBP7, GAPDH, MDK, SCARA3, KCNS3, CSK, CHMP2B, CDH2, SLC16A1, HEBP1, CASP4, AKR1B1, SSTR2, LAPTM4A, CADM3, GRIK5, GJA1, CAB39, PTPRT, PIK3CD, CORO1C, MPZL1, STX4, WNT5B, SOD1, SAA1, DOCK8, LLGL2, CALM2, ASIC2, KIT, CDH1, ADA, SPARC, GGT1, RHBDF2, CLU, SNX18, CYC1, B4GALT4, ADM, RAB3C, PGM1, LPCAT3, NPFFR2, BMP5, TIMP3, AP2M1, NDUFB5, SFRP4, DERL1, SSTR1, LCP1, RNF19A, COL18A1, GRM7, SEMA4D, EFR3B, AHNAK
Column: NIHMS1521864-supplement-6.xlsx-Table5A-all_interactions-Unnamed_3; NIHMS1521864-supplement-6.xlsx-Table5A-all_interactions-Unnamed_7
Caption: Interestingly, ductal cells showed the greatest number of interactions in this dataset (Figure 6C; **Table S5A**)

Paper: PMC6394844
